Paper: PMC8190576
Source: Rummagene, which extracts columns of genes from supplementary tables. Genes are given as human symbols even where the study used another organism, and not in the table's order.

Column: mmc2.xlsx-Signalling_Pathways-JAK_STAT
Caption: Table S1. JAK/STAT, MAPK, NKFB, PI3K/AKT gene setsJAK/STAT, MAPK, NFKB, PI3K/AKT gene sets manually curated to exclude ligand- and receptor-associated genes. See also Figure S1
Genes (84): AKT1, AKT2, AKT3, BCL2L1, CBL, CBLB, CBLC, CCND1, CCND2, CCND3, CISH, CLCF1, CNTF, CNTFR, CREBBP, CRLF2, CSF2, CSF2RA, CSF2RB, CSF3, CSF3R, CSH1, CTF1, EP300, EPO, EPOR, GH2, GHR, GRB2, IRF9, JAK1, JAK2, JAK3, LEP, LEPR, LIF, LIFR, MPL, MYC, OSM, OSMR, PIAS1, PIAS2, PIAS3, PIAS4, PIK3CA, PIK3CB, PIK3CD, PIK3CG, PIK3R1, PIK3R2, PIK3R3, PIK3R5, PIM1, PRL, PRLR, PTPN11, PTPN6, SOCS1, SOCS2, SOCS3, SOCS4, SOCS5, SOCS7, SOS1, SOS2, SPRED1, SPRED2, SPRY1, SPRY2, SPRY3, SPRY4, STAM, STAM2, STAT1, STAT2, STAT3, STAT4, STAT5A, STAT5B, STAT6, TPO, TSLP, TYK2

Column: mmc2.xlsx-Signalling_Pathways-MAPK
Caption: Table S1. JAK/STAT, MAPK, NKFB, PI3K/AKT gene setsJAK/STAT, MAPK, NFKB, PI3K/AKT gene sets manually curated to exclude ligand- and receptor-associated genes. See also Figure S1
Genes (212): AKT1, AKT2, AKT3, ARRB1, ARRB2, ATF2, ATF4, BRAF, CACNA1A, CACNA1B, CACNA1C, CACNA1D, CACNA1E, CACNA1F, CACNA1G, CACNA1H, CACNA1I, CACNA1S, CACNA2D1, CACNA2D2, CACNA2D3, CACNA2D4, CACNB1, CACNB2, CACNB3, CACNB4, CACNG1, CACNG2, CACNG3, CACNG4, CACNG5, CACNG6, CACNG7, CACNG8, CASP3, CDC25B, CDC42, CHP1, CHP2, CHUK, CRKL, DAXX, DDIT3, DUSP1, DUSP10, DUSP14, DUSP16, DUSP2, DUSP3, DUSP4, DUSP5, DUSP6, DUSP7, DUSP8, DUSP9, ECSIT, ELK1, ELK4, FLNA, FLNB, FLNC, FOS, GADD45A, GADD45B, GADD45G, GNA12, GNG12, GRB2, HRAS, HSPA1A, HSPA1B, HSPA1L, HSPA2, HSPA6, HSPA8, HSPB1, IKBKB, IKBKG, JUN, JUND, KRAS, LAMTOR3, MAP2K1, MAP2K2, MAP2K3, MAP2K4, MAP2K5, MAP2K6, MAP2K7, MAP3K1, MAP3K11, MAP3K12, MAP3K13, MAP3K14, MAP3K2, MAP3K3, MAP3K4, MAP3K5, MAP3K6, MAP3K7, MAP3K8, MAP4K1, MAP4K2, MAP4K3, MAP4K4, MAPK1, MAPK10, MAPK11, MAPK12, MAPK13, MAPK14, MAPK3, MAPK7, MAPK8, MAPK8IP1, MAPK8IP2, MAPK8IP3, MAPK9, MAPKAPK2, MAPKAPK3, MAPKAPK5, MAPT, MAX, MECOM, MEF2C, MKNK1, MKNK2, MOS, MRAS, MYC, NF1, NFATC2, NFATC4, NFKB1, NFKB2, NLK, NR4A1, NRAS, PAK1, PAK2, PLA2G10, PLA2G12A, PLA2G12B, PLA2G1B, PLA2G2A, PLA2G2C, PLA2G2D, PLA2G2E, PLA2G2F, PLA2G3, PLA2G4A, PLA2G4B, PLA2G4E, PLA2G5, PLA2G6, PPM1A, PPM1B, PPP3CA, PPP3CB, PPP3CC, PPP3R1, PPP3R2, PPP5C, PRKACA, PRKACB, PRKACG, PRKCA, PRKCB, PRKCG, PRKX, PTPN5, PTPN7, PTPRR, RAC1, RAC2, RAC3, RAF1, RAP1A, RAP1B, RAPGEF2, RASA1, RASA2, RASGRF1, RASGRF2, RASGRP1, RASGRP2, RASGRP3, RASGRP4, RELA, RELB, RPS6KA1, RPS6KA2, RPS6KA3, RPS6KA4, RPS6KA5, RPS6KA6, RRAS, RRAS2, SOS1, SOS2, SRF, STK3, STK4, STMN1, TAB1, TAB2, TAOK1, TAOK2, TAOK3, TP53, TRAF2, TRAF6

Column: mmc2.xlsx-Signalling_Pathways-NFKB
Caption: Table S1. JAK/STAT, MAPK, NKFB, PI3K/AKT gene setsJAK/STAT, MAPK, NFKB, PI3K/AKT gene sets manually curated to exclude ligand- and receptor-associated genes. See also Figure S1
Genes (16): CHUK, FADD, IKBKB, IKBKG, MAP3K1, MAP3K14, MAP3K7, MYD88, NFKB1, NFKBIA, RELA, RIPK1, TAB1, TNFAIP3, TRADD, TRAF6

Column: mmc2.xlsx-Signalling_Pathways-PI3K_AKT
Caption: Table S1. JAK/STAT, MAPK, NKFB, PI3K/AKT gene setsJAK/STAT, MAPK, NFKB, PI3K/AKT gene sets manually curated to exclude ligand- and receptor-associated genes. See also Figure S1
Genes (93): ACACA, ACTR2, ACTR3, ADCY2, AKT1, AKT1S1, AP2M1, ARF1, ARHGDIA, ARPC3, ATF1, CAB39, CAB39L, CALR, CAMK4, CDK1, CDK2, CDK4, CDKN1A, CDKN1B, CFL1, CLTC, CSNK2B, DDIT3, DUSP3, E2F1, ECSIT, EIF4E, GNA14, GNGT1, GRB2, GRK2, GSK3B, HRAS, HSP90B1, IRAK4, ITPR2, LCK, MAP2K3, MAP2K6, MAP3K7, MAPK1, MAPK10, MAPK8, MAPK9, MAPKAP1, MKNK1, MKNK2, MYD88, NCK1, NFKBIB, NOD1, PAK4, PDK1, PFN1, PIK3R3, PIKFYVE, PIN1, PITX2, PLA2G12A, PLCB1, PLCG1, PPP1CA, PPP2R1B, PRKAA2, PRKAG1, PRKAR2A, PRKCB, PTEN, PTPN11, RAC1, RAF1, RALB, RIPK1, RIT1, RPS6KA1, RPS6KA3, RPTOR, SFN, SLA, SLC2A1, SMAD2, STAT2, TBK1, THEM4, TIAM1, TRAF2, TRIB3, TSC2, UBE2D3, UBE2N, VAV3, YWHAB

Column: mmc2.xlsx-Other-g0_upregulated
Caption: Table S1. JAK/STAT, MAPK, NKFB, PI3K/AKT gene setsJAK/STAT, MAPK, NFKB, PI3K/AKT gene sets manually curated to exclude ligand- and receptor-associated genes. See also Figure S1
Genes (47): BBS2, BCAS3, CCND3, CHKB, CLSTN1, CRIM1, CTDSP1, CTSF, DDT, DDX3Y, DICER1, DNAJB9, EPHX1, EZH1, FHL1, FOXO3, FYN, GABARAPL1, GABBR1, GRB10, GRINA, GSTK1, IGF2R, IL18, ITM2A, IVD, MAP1LC3A, NDRG2, NOP53, PDK1, PFDN5, PHF1, PIK3R1, PINK1, PRDM5, PTOV1, RNF167, RPS14, SELENBP1, SELENOP, SMARCA2, TEF, THRA, ULK2, ZBTB20, ZFP30, ZYX

Column: mmc2.xlsx-Other-g0_downregulated
Caption: Table S1. JAK/STAT, MAPK, NKFB, PI3K/AKT gene setsJAK/STAT, MAPK, NFKB, PI3K/AKT gene sets manually curated to exclude ligand- and receptor-associated genes. See also Figure S1
Genes (21): ANLN, BIRC5, CAPZA1, CCNA2, CCNB1, CCNE2, CYCS, DDX39A, H2AZ1, HADHB, HAT1, IDH3A, KPNA2, MCM4, MTCH2, PCNA, PGK1, RRM2, SGO1, SLC25A5, TOP2A

Column: mmc2.xlsx-Other-Senescence
Caption: Table S1. JAK/STAT, MAPK, NKFB, PI3K/AKT gene setsJAK/STAT, MAPK, NFKB, PI3K/AKT gene sets manually curated to exclude ligand- and receptor-associated genes. See also Figure S1
Genes (195): ACD, AGO1, AGO3, AGO4, ANAPC1, ANAPC10, ANAPC11, ANAPC15, ANAPC16, ANAPC2, ANAPC4, ANAPC5, ANAPC7, ASF1A, ATM, BMI1, CABIN1, CBX2, CBX4, CBX6, CBX8, CCNA1, CCNA2, CCNE1, CCNE2, CDC16, CDC23, CDC26, CDC27, CDK2, CDK4, CDK6, CDKN1A, CDKN1B, CDKN2A, CDKN2B, CDKN2C, CDKN2D, CEBPB, CXCL8, E2F1, E2F2, E2F3, EED, EHMT1, EHMT2, EP400, ERF, ETS1, ETS2, EZH2, FOS, FZR1, H1-0, H1-1, H1-2, H1-3, H1-4, H1-5, H2AB1, H2AC14, H2AC18, H2AC19, H2AC20, H2AC4, H2AC6, H2AC7, H2AC8, H2AJ, H2AX, H2AZ1, H2AZ2, H2BC1, H2BC10, H2BC11, H2BC12, H2BC12L, H2BC13, H2BC14, H2BC15, H2BC17, H2BC21, H2BC26, H2BC3, H2BC4, H2BC5, H2BC6, H2BC7, H2BC8, H2BC9, H3-3A, H3-3B, H3-4, H3C1, H3C10, H3C11, H3C12, H3C13, H3C14, H3C15, H3C2, H3C3, H3C4, H3C6, H3C7, H3C8, H4C1, H4C11, H4C12, H4C13, H4C14, H4C15, H4C2, H4C3, H4C4, H4C5, H4C6, H4C8, H4C9, HIRA, HMGA1, HMGA2, ID1, IFNB1, IGFBP7, IL1A, IL6, JUN, KAT5, KDM6B, LMNB1, MAP2K3, MAP2K4, MAP2K6, MAP2K7, MAP3K5, MAP4K4, MAPK1, MAPK10, MAPK11, MAPK14, MAPK3, MAPK7, MAPK8, MAPK9, MAPKAPK2, MAPKAPK3, MAPKAPK5, MDM2, MDM4, MINK1, MOV10, MRE11, NBN, NFKB1, PHC1, PHC2, PHC3, POT1, RAD50, RB1, RBBP4, RBBP7, RELA, RING1, RNF2, RPS27A, RPS6KA1, RPS6KA2, RPS6KA3, SCMH1, SP1, STAT3, SUZ12, TERF1, TERF2, TERF2IP, TFDP1, TFDP2, TINF2, TNIK, TNRC6A, TNRC6B, TNRC6C, TP53, TXN, UBA52, UBB, UBC, UBE2C, UBE2D1, UBE2E1, UBE2S, UBN1, VENTX

Column: mmc2.xlsx-Other-Autophagy
Caption: Table S1. JAK/STAT, MAPK, NKFB, PI3K/AKT gene setsJAK/STAT, MAPK, NFKB, PI3K/AKT gene sets manually curated to exclude ligand- and receptor-associated genes. See also Figure S1
Genes (35): ATG12, ATG3, ATG4A, ATG4B, ATG4C, ATG4D, ATG5, ATG7, BECN1, BECN2, GABARAP, GABARAPL1, GABARAPL2, IFNA1, IFNA10, IFNA13, IFNA14, IFNA16, IFNA17, IFNA2, IFNA21, IFNA4, IFNA5, IFNA6, IFNA7, IFNA8, IFNG, INS, PIK3C3, PIK3R4, PRKAA1, PRKAA2, ULK1, ULK2, ULK3
